Paper: PMC12390769 (part 23 of 23)
Gene lists read by software from the paper's tables and supplementary files (Rummagene). Names were converted to human gene symbols, whatever the organism studied; row order is not kept.

Column: CTM2-15-e70449-s002.xlsx-Table_S18-Unnamed_1078
Genes (129): CTNND2, HNRNPH1, ISLR2, CUL2, TRIM36, XRCC5, PSMA1, RAB11FIP5, TIMM29, ANXA1, TMEM126A, XRCC6, SARS2, PREB, BOLA2B, TGM2, PRRT3, NUP155, STRAP, HERC4, MAP2K1, CAPRIN1, MAP7D1, POTEI, HCCS, MTCL3, CLU, PRKAR1A, PICALM, RTN4, UQCRC2, TOMM34, VIM, ERLEC1, RPN1, BTN2A1, GM2A, APMAP, EIF5A, AAK1, LPCAT1, VWF, DIP2B, NF1, ACTR3B, ARFIP1, MSI2, MAP1A, OTUD7B, TSG101, ABAT, CAPNS1, GGT7, CD47, RPL34, RTN1, PRMT8, RAB9B, MTMR1, PSMD11, COL18A1, TST, RAB24, C2CD5, QPRT, HPCA, ABI1, RPE, CAMK4, SLC29A1, AP3D1, GATM, DYNC1I1, ANKFY1, ATP6V1C1, MIA3, AJM1, RPS20, WIPF3, HNRNPA1, NT5C, RAPGEF4, PANK2, PITHD1, RPL13A, DDAH1, EEA1, PRELP, VAT1L, PLXNA4, MPDZ, PPIB, ATAT1, MGLL, MTHFD1, MRPL45, ADD3, DDRGK1, GRIA1, AVL9, GNA11, DLST, ALDH1A1, EXOC1, TCEAL5, DAAM1, CCT7, TUBB, TUBAL3, LGALS3, GIT1, CPLX1, FGF12, RNF7, KIF21A, MARCKS, PLXNC1, COX5A, ITGAV, GAMT, ICAM1, COL6A3, CHMP4A, HADHB, LYNX1, SERINC1, NFASC, OPLAH, SMARCA2

Column: CTM2-15-e70449-s002.xlsx-Table_S18-Unnamed_1085
Genes (195): VIM, NECTIN1, LGALS3, PDIA4, DGKQ, MRPL1, BCLAF1, NEFM, SERPING1, CBR3, COPS7B, EIF2S1, ADD3, NEFH, ADGRL1, CDK5RAP3, HNRNPK, SRSF1, RELA, DNAJA1, AK5, TRIM28, CTNND1, ACTR1B, RAP1GDS1, PLA2G6, ATP5F1D, SAMHD1, GPC1, ANXA1, RNMT, AIF1L, OGDH, AMPD3, APBB1, CCAR2, RDX, CAPS, RAB7A, GSR, CPNE3, EIF1AX, PLPBP, PRDX1, MADD, ALB, MANF, DMXL2, ACYP2, TLN2, HSPG2, CRYAB, HIBADH, DYNC1H1, ACACA, LMNA, CNPY3, CNTNAP2, MSI2, TKT, EIF2B4, ADAM11, CDS2, LMNB2, PLCB1, ARHGAP1, L1CAM, KCNMA1, FSD1, SNX4, NDUFS3, ACTN2, TIGAR, GFAP, UGP2, GSTO1, PYGM, RPS19, ANXA4, IGSF1, ANXA2, PSPC1, TUBB3, MPP2, LRPPRC, OGDHL, PRKCG, NPEPL1, CAMK2D, AKR1A1, MAP4, RPS18, CNRIP1, PAFAH1B3, TACO1, EIF2B2, ILF3, RPL7, CUL5, ASAP1, RPL23A, KCNQ2, HNRNPC, TBC1D24, AHNAK, AP2B1, SGTA, UBE2Q1, QPRT, ACTR3B, TF, STRAP, SYT2, NDUFA9, YWHAE, SEC14L2, OPLAH, CD59, WDR7, EIF3K, PSMA1, GDA, CDC42BPB, PARK7, LRRC73, CORO1C, RPL4, SDR39U1, ATP6V1D, RIPOR1, FBXL16, NAA10, FUBP1, DGKG, TRIO, PPP1R12A, CACNB3, DLG4, ASRGL1, OPA1, COPB1, EZR, MSN, CALR, BOLA2B, PLXNA1, ABR, CAMKV, QKI, PTK2B, RAB1A, COL18A1, DPP10, PAM16, PREPL, CAMK4, LSAMP, FECH, PNPT1, PSAT1, HSPB6, RPS23, LANCL2, CA2, SYNJ1, PACSIN2, TMEM132A, THEMIS, LNPK, HSPA1B, HADHB, DNM3, PGM2L1, SHANK1, DNM1L, CDC42EP1, ACAD9, PHGDH, ANKS1B, TPRG1L, F3, PDK3, ACAN, PRMT8, FABP5, NUCKS1, WDR45, MATR3, PLEC, NUAK1, GSK3B, RAB9B, MPDZ, RAPGEF4, PMP2
